Paper: PMC10760529
Source: Rummagene, which extracts columns of genes from supplementary tables. Genes are given as human symbols even where the study used another organism, and not in the table's order.

Column: Supplemental_Methods_Figures.pdf-6-CTCF
Genes (12): RBFOX2, ATF3, CTCF, HNF4A, REST, MAX, ZBTB3, POLR2A, YY1, HNF4G, NR2F2, EP300

Column: Supplemental_Methods_Figures.pdf-7-Placenta_Colon_PClaTcCeFnta_EP300
Genes (15): EP300, CTCF, GABPA, RAD21, POLR2A, RBFOX2, HNF4A, ATF3, YY1, ZBTB3, RBFOX1, HNF4G, MAX, NR2F2, REST

Column: Supplemental_Methods_Figures.pdf-7-CTCFEP300; Supplemental_Table_S1.xlsx-TF_ChIP-seq-TF
Genes (17): ATF3, RBFOX2, ZBTB3, YY1, CTCF, EP300, RBFOX1, RAD21, HNF4G, GABPA, EGR1, NR2F2, POLR2A, JUND, HNF4A, REST, MAX

Column: Supplemental_Table_S5.xlsx-table_S5-Gene
Genes (102): TIFA, AMFR, FMO5, PLCD1, RGL4, ARHGEF6, IRS1, MLLT3, DSE, ZNF763, MOB3B, FNBP1L, DLG3, MCTS1, PIGF, NEO1, MATCAP1, CDC14A, EIF2AK3, THEM5, USP40, NUBPL, GLYATL1, TMEM50A, PCNX2, KYAT1, TRIM34, WIPI1, TIMP1, SUV39H1, SLC38A11, C12orf57, WSB2, LIMK2, CITED2, SPN, DDAH2, CYP4V2, GEN1, TESK1, ATG4C, SLC26A11, EIF4EBP1, S1PR5, HPSE, KCNIP2, TPM2, EPB41L2, ARRB2, RFLNB, ADAM22, GAPDH, SYTL2, COPRS, DTX4, HCK, NHSL2, TENM1, TCOF1, ARHGAP11A, MAP2, LGALS3, ADAMTS16, GOLGA7, PDE3B, KLHL5, TFEC, GALT, TDRKH, RBL2, SLC39A8, PTPN7, MARF1, NFKBIE, LAMA5, TMEM106A, CTSW, RFX5, PARP8, NAA80, ANO10, NIPAL2, ALCAM, TSPAN2, GSTZ1, DGKH, NQO2, BTN2A2, CHCHD10, COBLL1, BTNL9, NREP, ENOSF1, ZNF415, SIGLEC14, ZNF792, BLCAP, UPP2, ZCCHC18, ZNF502, ZNF439, SNX2

Column: Supplemental_Table_S7.xlsx-Promoters_with_MHBs-Gene_expression_and_DNA_methylation
Genes (24): OPCML, KIF5C, POLD4, PLAGL1, GRB10, HNRNPU, NODAL, SH3BP4, SNRNP35, NUCLEOLIN, EIF3A, TCF20, NUDT10, PABPC1, MYO1H, ABR, PTBP1, PTMA, VMA21, MOV10L1, PCSK9, MAST4, SEMA7A, AKR7A3

Column: Supplemental_Table_S7.xlsx-Promoters_without_MHBs-Unnamed_3
Genes (614): LRCH4, CEL, SLC25A24, DOP1B, CLEC17A, IFI6, CSHL1, KLHL6, SFTPC, MAGEB1, NR1H4, CAMK1D, DHX32, LMO7, H1-8, SETD6, DNM2, BRD3, GPHN, HDGFL1, HSD17B1, MYADML2, TTC21A, RINT1, CATSPER1, ANO4, TMPRSS11A, DCAF4L2, SLC9A9, ERICH4, NCAPD2, CNR2, CST7, PUS7, ETV2, EGFL7, SYNPO2L, MAGEA6, CSTL1, KIF4B, HAVCR2, VIL1, FBXO24, CLEC4A, TMEM222, CALCR, BEX3, LDHD, CFAP53, B2M, PRAME, LRFN1, LHX4, OR13C8, TAFA3, GAGE2C, F8A3, POTEF, ST6GALNAC1, TMC3, TRPM2, TOR1AIP2, KIF2C, DMRTB1, C1orf162, CCDC106, ZNF679, MORN3, PIK3CB, ODAD1, ST8SIA6, CHI3L2, ANKRD7, QTGAL, SPATS2, SNRPN, PSG5, SSX4B, GPNMB, SLC39A1, GALNTL5, PKD2L1, DYRK1B, AGPAT3, CRYGB, CELA1, KRTAP11-1, ZMYM4, TREH, IRF8, PCNX3, DMBX1, PCDH18, RANGAP1, LAPTM5, CLEC9A, CTDSP2, MED24, CER1, TEX28, KIF26B, GRK7, IL16, EPB41L4A, PCLAF, RGS20, AFF3, CABP5, RADIL, DDX5, F5, GARIN1A, MYOM2, SON, GALNT17, WNT5A, TPCN1, ARHGEF10L, HSPA8, BCL9L, LRRC28, CNTFR, SPHKAP, TRIM60, PIGL, SLC22A2, FAM167B, CXCR2, MYH7B, DOCK6, CETN1, SLC6A13, XKR4, MAPK9, ARHGAP40, PTGIR, RGPD4, SNRPB, RFPL3, CCDC73, CCDC40, CTXN3, HIGD1B, ZNF217, DAPK3, DLG4, MYO1H, ISG15, INSC, MED25, IGFL3, KIAA0586, FSD1L, EDNRB, KIAA1671, SULF1, NOS1, PGPEP1L, ANK2, COXFA4, CLEC4C, EDDM3A, WDR88, SRP68, C22orf15, OR4D5, MRGPRX3, LRMDA, CYP2J2, GRM3, TLN1, RASGRF1, RNF17, NUMB, ESPN, UCN2, KYAT1, KLHL1, TNP1, ZBTB25, MORC1, XYLT1, ACADM, SYS1, GAGE10, CLDN12, EBF3, MGAT4B, RPL36A, SMN1, RNF166, TAL2, LDLRAD2, PLCXD1, DMKN, ACTL7B, TEKT5, MUC17, CT47B1, HNRNPCL1, NLRP5, OAZ3, SEMA5A, TMPRSS12, DRG1, GTF2IRD1, ASTN1, RPTOR, OOEP, SPATA31H1, OR2T8, PLXNA1, ANAPC5, NPPA, SORCS2, PTBP1, H2AB2, DAZL, NPLOC4, OR3A3, LRWD1, SCNN1D, RGPD3, SERPINB12, SLC39A12, EPCAM, ARHGAP39, ATP5F1B, JRKL, IL6, MAGEA4, EEF1B2, FGF6, SH3BP4, RAB3GAP1, RBMXL2, GML, CCDC30, GRXCR2, FBXL13, PRKACG, TAS2R42, SLC5A4, AFM, C7, SLC1A7, ANGPT1, CACNA1I, HEPH, VGLL4, DYNLT4, NTN5, ANXA11, OSBP2, NFATC2IP, LARP7, PARP16, OR1L8, DDX19B, TNS3, TMEM198, HGS, CDH12, CD200, KRT84, CHCHD3, MMP21, HLA-DQA2, MIX23, FTHL17, KRT6A, MEFV, NFE2L2, GPR78, SPAG8, DISC1, C5orf58, DUSP29, NAA11, FAM180B, SRSF1, LHB, FCGR2A, FGF16, ZNF80, FGF17, CNTN1, ZNF202, UPK3B, DEFB107A, RNF144B, SLC26A6, EIF4H, PGA4, HAL, ELMO3, ALG14, RPL12, VCX2, PABPC1, FDFT1, IL2RG, RAB40B, PON1, SCARA5, TULP2, GDPD3, SH3TC2, ZNF140, SWAP70, RTP4, C1orf54, BCL6B, RPS6KA4, GGTLC1, RPL7A, SPATA22, SRGAP2, STC1, SOST, PASD1, ACADVL, NOP56, PLAC1, SHROOM2, DCT, RPS6KL1, SLC25A31, RUVBL2, CEP164, PGLYRP1, CBFA2T3, ZMAT2, CHRM3, SMARCA4, HYLS1, CNPY3, DGCR2, KANK1, BCR, AIFM1, CTSW, STRN3, CT47A11, LEAP2, TUFM, SLC6A16, CCNF, ELFN1, RNPEP, MCRS1, URB1, ARFGAP1, RPL3, USP6, POU5F1B, AMHR2, RPH3AL, SEMA7A, RCVRN, ZNF84, TMOD3, CSNK1A1L, SRCAP, TFR2, FOXP3, KIF1B, CD36, HIBADH, F11, RPL30, EFCAB5, NANOGNB, CARHSP1, OR7D4, PROM1, SCG5, NODAL, NR2F2, VCX3A, DAAM2, MAGEC2, C3, CSMD3, PACRG, OPN1MW, INPP5A, ZAP70, CLEC12A, HNF1A, FETUB, TBC1D2, FOLR1, BEND2, RGS7BP, SCEL, RILPL1, NOP53, PPP1R14D, PIWIL4, TRMT2A, CAMKK2, MAGEA11, CEACAM4, RD3, RPL13A, ZNF100, TAOK3, HSF2BP, SSBP3, TEX14, ACSM5, C3orf62, TRRAP, CLCN5, PRICKLE2, SLC3A1, IL9R, IL17F, CDRT15L2, OPN1MW2, MAEL, ERICH6, DIDO1, ACTL7A, DNAH2, NOMO1, QRICH2, COX7B2, CCIN, PTCRA, EHMT1, SYNJ2, UBE2U, APOA2, FMR1NB, SLC16A1, CACHD1, GLRA2, SEMA6A, MBLAC1, TAF5, TP53, CPA4, HSH2D, SLC4A2, FOXN3, SMAD3, MCPH1, AEBP1, NCOR2, MGAM, GAPDHS, MSH4, CTAG2, EEF1A1, ATP2B3, ZNF814, CALD1, SLC23A3, NAPEPLD, SPATA21, ABLIM2, C5orf47, KRTAP5-6, CRYBB2, REC114, NCF4, OR5M8, DDX53, IDUA, EEF2, SLC17A2, NPR1, CALHM4, SH3BP5, NOTCH3, WDR5, PTS, LCT, TUBA3E, DGKZ, MS4A5, SLC6A14, GABRP, RCN3, MS4A13, OLFML3, TUBB8, NUMA1, DVL1, NONO, CLMB, KIAA0513, NCK2, IL25, PRKRIP1, PTPRCAP, MATN1, C6orf62, SHOC2, SLCO6A1, TAS2R5, PHLPP2, ENG, LYN, CCDC33, SFMBT2, PIGT, EIF4A1, MGAT5B, AMY1A, LCP2, BPNT1, SMN2, AQP12B, AOPEP, CA5A, VCY, FBXO46, FTMT, CKAP5, SPTB, PCDH11X, ASB2, SPANXA1, GHRHR, CLDN18, IDI2, ATP2B2, BRS3, LMAN1L, TRPC3, SUN1, ADAR, CD81, KRT24, NRXN1, TRAF1, CENATAC, CDH20, KPNA6, GBP5, BIN2, AMPD1, GIPC2, WDR72, DEFB123, SCIN, ZNF705A, RGL4, SLC14A2, LMNB2, ERICH6B, KIF5C, ZNF668, ICAM3, ZIM3, SCMH1, GSDMB, HHIPL2, APOH, FBF1, MIP, RAB25, COL6A3, FBXW8, TNS2, WDR1, MAGEC1, CASS4, COL27A1, RRAS2, APPL2, CDKL2, SAXO1, MEGF8, MYO9B, ZNF559, MAGEA10, H1-6, CDH4, GP6, C1orf146, CA5B, ITGA7, PDHX, MAPK8IP3, ZNF474, NUDT1, SNX8, IGF2R, FLG, VCY1B, OTUD6A, MPP7, GART, TPST2, MAFG, A1BG, ADCY7, SCN4A, EPHB2, LMNTD2, COL4A2, OR10H5, RPL10L, UCKL1, TIPIN, MAB21L4, SACS, FASTKD4, NLRP9, SLC47A2
